Paper: PMC2048957
Gene lists read by software from the paper's tables and supplementary files (Rummagene). Names were converted to human gene symbols, whatever the organism studied; row order is not kept.

Column: 1465-9921-8-59-S1.xls-suppl_table-Gene; 1465-9921-8-59.nxml--Gene_total_SNPs
Caption: The 64 SNPs were genotyped on one of three platforms (see Additional file **1**)  Additional file 1Single nucleotide polymorphisms (SNP) and genotyping platforms. SNPs genotyped in the NETT Genetics Ancillary Study subjects. Map locations are based on the May 2004 human genome reference sequence (National Center for Biotechnology Information [NCBI] Build 35)  Click here for file
Genes (5): TGFB1, SERPINE2, EPHX1, GSTP1, SFTPB
